Paper: PMC3836242
Gene lists read by software from the paper's tables and supplementary files (Rummagene). Names were converted to human gene symbols, whatever the organism studied; row order is not kept.

Column: v1.xml-Table_1-MMP
Genes (11): MMP13, MMP2, MMP12, MMP8, MMP14, MMP7, MMP10, MMP26, MMP16, MMP9, MMP3
